Paper: PMC12396401
Gene lists read by software from the paper's tables and supplementary files (Rummagene). Names were converted to human gene symbols, whatever the organism studied; row order is not kept.

Column: main.nxml-Table_3-Antibody
Genes (5): CD163, CD4, CD80, CD8A, CD68
